Source: Rummagene, which extracts columns of genes from supplementary tables. Genes are given as human symbols even where the study used another organism, and not in the table's order.

Genes (60): AARS1, ACD, ACSF3, ADAMTS18, AGRP, ANKRD11, APRT, BCO1, BEAN1, CA5A, CBFB, CDH1, CDH15, CDH3, CDK10, CDT1, CHMP1A, CHST6, COG4, COG8, CTCF, CYBA, DHODH, DNAAF1, DRC4, FA2H, FANCA, FBXO31, FOXC2, FOXF1, GALNS, GAN, GCSH, HP, HSD11B2, HSF4, HYDIN, JPH3, KARS1, LCAT, MAF, MC1R, MLYCD, MVD, NOL3, NQO1, PIEZO1, PLCG2, PRMT7, RFWD3, SLC38A8, SPG7, TAT, TK2, TMEM231, TUBB3, VAC14, WWOX, ZFHX3, ZNF469
Column: etm-18-02-1267.nxml--Gene
Caption: The genes in the region of 16q21-16q24.3 and the associated diseases are summarized in **Table II**  Genes in the region of 16q21-16q24.3 and the associated diseasesBEAN1TK2CBFBHSF4NOL3HSD11B2CTCFACDLCATAGRPCDH3PRMT7CDH1COG8COG4AARSNQO1VAC14HYDINDHODHTATHPZFHX3RFWD3FA2HCHST6TMEM231KARSADAMTS18WWOXMAFGCSHBCMO1GANPLCG2MLYCDSLC38A8DNAAF1RF8FOXF1FOXC2FBXO31JPH3CA5AZNF469CDT1CYBAMVDGALNSACSF3CDH15ANKRD11SPG7CHMP1ACDK10FANCAMC1RTUBB3GAS8PIEZO1APRT

Paper: PMC6614715
